Paper: PMC7589570
Gene lists read by software from the paper's tables and supplementary files (Rummagene). Names were converted to human gene symbols, whatever the organism studied; row order is not kept.

Column: cancers-12-03053.nxml--Gene_Expression
Caption: top 10 upregulated and downregulated genes, along with their respective miRNAs, are presented in **Table 1**  Top 10 upregulated and downregulated genes and miRNAsUpregulated genesCOL11A1MMP11MMP13CST1MMP1PPAPDC1ACOMPNEK2PKMYT1Downregulated genesC3orf64C2CD2CAB39LSLC5A4KALRNFZD7TMIENCOA7HAPLN4
Genes (18): MMP13 COL11A1 TMIE CST1 SLC5A4 C2CD2 NCOA7 MMP11 PLPP4 CAB39L HAPLN4 KALRN EOGT COMP PKMYT1 FZD7 MMP1 NEK2
